Paper: PMC11014831
Gene lists read by software from the paper's tables and supplementary files (Rummagene). Names were converted to human gene symbols, whatever the organism studied; row order is not kept.

Column: 41687_2024_Article_718.nxml-Table_2-Latent_Factor; 41687_2024_Article_718.nxml-Table_3-Unnamed_0; 41687_2024_718_MOESM2_ESM.docx-1-Latent_Factor
Genes (9): ATP5PF F10 F11 F2 F3 F5 F7 F8 F9
